Gene lists read by software from the paper's tables and supplementary files (Rummagene). Names were converted to human gene symbols, whatever the organism studied; row order is not kept.

Genes (16): BASP1, CTSB, EBNA1BP2, EPB41L2, FERMT2, GNPDA1, GSS, MYH14, MYL9, NUP210, PSMB5, SFN, TLN2, WDR36, XPOT, YWHAZ
Column: 12014_2022_9372_MOESM2_ESM.xlsx-SuppementalTable3-GeneID
Caption: altered between post and pre-NACT groups (Fig. 1A, LIMMA, p-value ≤ 0.01, Additional file **2**)  Additional file 2: Table S1. Proteins significantly altered between post versus pre-NACT tissues (LIMMA p-value<0.01). Table S2. Proteins significantly altered between R1 versus R0 patients in pre-NACT tissues (LIMMA p-value<0.05). Table S3. Significantly (LIMMA p<0.05) co-altered proteins between pre-NACT tumors from patients with any level of residual disease vs R0 patients from an independent ovarian cancer cohort (CPTAC 2016) that exhibit highly correlated abundance trends with the present ovarian cancer cohort. Table S4. Diseases and biofunctions (Ingenuity Pathway Analysis) significantly enriched by proteins altered between R1 versus R0 patients in pre-NACT tissues (LIMMA p-value<0.05). Table S5. Proteins altered in R1 versus R0 patients in pre-NACT treated tumors significantly correlating with altered progression free survival in CPTAC ovarian 2016

Paper: PMC9531351
